Paper: PMC5294251
Source: Rummagene, which extracts columns of genes from supplementary tables. Genes are given as human symbols even where the study used another organism, and not in the table's order.

Column: oncsis201688x25.xlsx-Tabelle1-Unnamed_0
Caption: Click here for additional data file
Genes (45): SYNE1, FANCA, KMT2C, PER1, ARID2, PDGFRA, ROS1, GATA2, CSMD3, PRKDC, RNASEL, BLNK, ETV1, NCOA2, ADGRB3, CYP2C19, DAXX, THBS1, PTPRT, BCR, ITGB2, LRP1B, FLT1, ADGRL3, CDH11, PPP2R1A, MYB, PDE4DIP, CDK12, EPHA3, RNF213, RUNX1, ERBB4, ERG, TP53, MSH6, AKAP9, DST, TLR4, MLH1, CDC73, RHOH, ADAMTS20, DCC, MYH11

Column: oncsis201688x29.xlsx-Table_S7_T2002_repressed-Unnamed_5
Caption: Click here for additional data file
Genes (201): COMTD1, SCML1, ITGA3, SREBF1, PTMS, TAGLN, SEC16A, LRMDA, SLC4A2, ITGB5, KLC1, PNKD, DENND2B, H2BC5, SERPINB7, NIPSNAP1, STARD5, ASS1, FUCA2, TGM2, AIG1, MYH9, GBP2, H2AC18, NUDT14, L1CAM, SEPTIN6, HLX, G6PD, CD276, TMEM42, PNKP, NPDC1, HSD17B14, DNASE1L1, LZTR1, FOXO4, EPAS1, IL27RA, CHPF2, TPM4, GTF2IRD1, CABIN1, TBC1D9B, P2RX7, LYPD6B, ODAD2, ACSF2, STC1, COL5A1, NTN4, RBM47, OSBPL10, TPST2, LGALS3BP, APOBEC3F, CLEC2D, AKT1, EPHX1, CCN1, MYADM, AHNAK2, ZFYVE21, CYTH2, PLOD2, PRRC2B, SPRY1, UBB, DMAC2, ARHGAP4, IRF3, TSHZ2, RPL26, GPM6B, TMEM51, IER5L, EPHA4, CHCHD10, MBP, CRIP2, AIM2, RGS2, RNASE1, AKR1C3, MAN2C1, SERINC2, TGFB2, SLC38A10, S100A4, SLC12A8, EGR1, BST2, MAGEA10, BHLHE40, GPRC5C, IDUA, CD24, STXBP2, BMP1, CIC, KRT81, COL6A1, TXNIP, GPI, HSD3B7, SEZ6L2, SGSH, JUNB, PLXDC2, AGAP3, HSPA1A, DGCR2, CDK18, TNFRSF21, ADPRHL1, GBP1, NUMA1, PTGFRN, IRF9, NLRP2, PRMT2IP, CTSZ, HTATIP2, CFAP68, RHOBTB3, IRS1, NNMT, HEG1, PACS2, HES1, TMT1B, ALDH3B1, SERPINB1, SH3GLB2, CSNK1E, MME, LYPD6, OAF, ACTN4, DNER, ZYX, SOX9, ABLIM1, OLFM1, NIBAN2, QPCT, IL6, BRSK1, INF2, A2M, HNMT, PLXNA1, ANGEL1, PCGF2, PLXNA3, C1S, RHOB, CEBPD, CTAG2, LXN, OLFML2B, SEMA4B, PTPRE, FAH, CERCAM, MTA1, RNF19B, PILRB, TMSB4X, SMARCD3, SRGN, TBC1D2B, LUM, HMOX1, ZNF444, NXN, EYA1, SMARCC2, VEGFC, GPC1, BCL3, ERRFI1, RAC2, AGRN, ZNF580, DPYSL3, ASMTL, GLIPR1, CDC42BPB, DYNC1H1, COL1A1, SPTAN1, KYNU, FLNA, HSPA2, PKM, ABCC3, PKIA, KLF4, ACTG2, DUSP1

Column: oncsis201688x26.xlsx-CNV_MeWos_relative_to_Par-Unnamed_0
Caption: Click here for additional data file
Genes (390): DCC, TCF7L2, IGF2, ERBB3, ERBB2, ITGB2, HCAR1, SF3B1, FGFR3, ADGRA2, BCL11A, BLNK, VHL, PTPRT, GATA3, MARK4, MAP2K4, KNL1, IRF4, ZNF521, ATF1, BCL3, HSP90AA1, PDGFRB, GNAS, SEPTIN9, XPA, PPARG, AURKB, ITGA10, PIK3R1, EPHB1, SSX1, CDH20, FOXL2, IL21R, REL, CSMD3, PTEN, KDR, NCOA4, DNMT3A, JAK3, TNK2, MARK1, GDNF, GNAQ, PIK3CG, EGFR, PIM1, ERG, SDHB, PALB2, CKS1B, MYB, MAFB, NIN, SOX2, FN1, LTK, BIRC2, TIMP3, IDH1, TSC2, MAGEA1, CYP2C19, CRTC1, TBX22, PRKDC, EPHA3, MYD88, JUN, BCL11B, MYH9, PTPRD, TAF1, NFKB1, GUCY1A2, STK36, HIF1A, RECQL4, ERCC3, PTCH1, MLH1, CYLD, ERBB4, FOXO1, FOXP1, BRAF, NLRP1, ABL2, MAML2, ERCC4, TPR, CTNNB1, FLT4, ALK, MAP2K2, NTRK3, PBX1, MUTYH, APC, TNFAIP3, HOOK3, RNASEL, IL6ST, RNF213, BCL2, RUNX1T1, XPO1, MAGI1, TET1, USP9X, PAX7, NFKB2, KAT6A, PML, SMARCB1, FANCA, JAK1, ETV1, NSD2, PIK3R2, HNF1A, FZR1, ERCC1, MYCL, BTK, CCND2, PLAG1, WT1, TRIM33, GATA2, AKT1, RB1, CEBPA, SAMD9, RRM1, PGAP3, ADGRB3, CMPK1, SDHD, FBXW7, ATRX, HSP90AB1, PTGS2, NCOA1, TLX1, CIC, KDM5C, G6PD, SGK1, TOP1, DDIT3, STK11, ASXL1, POU5F1, HLF, FLCN, CDKN2B, EP300, WAS, CDH11, AFF1, PER1, CD79B, NCOA2, PAX5, NUP214, BCL6, MDM4, TAL1, EXT1, MBD1, CDC73, GATA1, TGFBR2, RALGDS, EPHB6, MPL, FGFR2, ITGB3, SOCS1, NOTCH1, CCND1, SH2D1A, LPP, PRKAR1A, CDH1, NUP98, FANCF, TLR4, MYC, DICER1, PLEKHG5, NTRK1, AURKA, POT1, BAP1, MRE11, EP400, GNA11, HRAS, BRD3, LTF, RAF1, RPS6KA2, MYH11, WRN, CARD11, FH, SOX11, IGF1R, MTRR, FLI1, PKHD1, MAPK8, ACVR2A, MDM2, ADGRL3, SMAD2, ATM, RUNX1, BLM, MAPK1, MAP2K1, NUMA1, EXT2, AMER1, SMARCA4, IKBKE, ITGA9, PSIP1, PIK3CD, PLCG1, PDGFRA, MSH6, ABL1, NBN, AURKC, PIK3CA, CRBN, ETS1, BCL2L2, LAMP1, CD79A, NRAS, SDHC, PBRM1, NOTCH4, BCL9, BRIP1, XPC, KMT2A, BMPR1A, TCF7L1, JAK2, TGM7, KAT6B, CYP2D6, TCL1A, CSF1R, LIFR, LCK, MET, TFE3, RAD50, CDH5, IKZF1, CDK12, FANCG, PRDM1, KLF6, DDB2, FLT1, AR, IKBKB, CHEK1, TCF3, RHOH, AXL, SBDS, ETV4, CBL, FLT3, MEN1, SUFU, RNF2, MTR, TSHR, SETD2, SYNE1, CILK1, TCF12, CDK4, EPHB4, AKT3, TSC1, FGFR4, SMO, PDGFB, ATR, PARP1, AKT2, THBS1, MSH2, AFF3, NSD1, TET2, MITF, NPM1, PAK3, ARID1A, CDK6, PTPN11, UGT1A1, ERCC5, CREBBP, AKAP9, MYCN, FANCD2, MCL1, EZH2, SMUG1, PIK3C2B, KDM6A, NKX2-1, BIRC3, DST, BUB1B, ARID2, CDK8, MN1, BCL10, MALT1, XRCC2, ZNF384, BCL2L1, CTNNA1, PAX3, IGF2R, IDH2, TRRAP, DAXX, ING4, MAF, COL1A1, FAS, EPHA7, KRAS, PHOX2B, CCNE1, MUC1, TAF1L, KIT, ERCC2, SDHA, RET, FOXP4, MTOR, TP53, TRIP11, DPYD, BIRC5, MLLT10, DDR2, SRC, KEAP1, MAP3K7, PAX8, CREB1, ARNT, MMP2, TNFRSF14, NFE2L2, FGFR1, DEK, CDKN2C, NF2, ESR1, SYK, PIK3CB, NF1, SMAD4, ROS1, IL2, PPP2R1A, CRKL, IL7R, PMS1

Column: oncsis201688x22.xlsx-Vind-Par_down-SYMBOL
Caption: Click here for additional data file
Genes (298): DNER, SUCLA2, ADAMTSL2, CTH, EMILIN2, BAIAP2, RFC3, TUBB4A, ITM2B, BTBD1, MAGEE1, LRRC32, MAGEC1, SNX7, HOXA10, MT1F, FTH1, DNAJC12, SYT13, ASAP1, CCNG2, TMSB15B, SSC5D, ROCK1, PI15, BDH1, PMP22, DPYSL3, DIPK1C, RIN2, TP53TG3D, UBE2L6, SHROOM3, ZNF260, EIF4E, F2R, CLIP4, TFG, MYLK, ARMCX1, UBA5, COL5A1, CHN2, TFPI, MEST, HES4, GGACT, PDE7B, SOX6, CPVL, GRN, TPT1, KLF15, PRUNE2, NOXA1, CYP2J2, MLANA, ATP6V0A4, CA2, HAT1, C5, CCL2, ALDH6A1, ZNF234, CLDN23, HEBP2, RAB33A, PDLIM3, XKR8, TFDP2, PDE9A, AMD1, IL11RA, DCT, THAP10, ABCC3, CBS, PPCS, BCAR3, MRPS33, ZFP37, NICOL1, ALDH3B1, ID3, NKD2, PDLIM1, RNF145, ESD, PSG4, NSF, DSTN, PRXL2A, DYNLT2B, UNC93B1, C1orf115, HTRA1, LRIG1, WFDC1, PPARGC1A, FKBP10, OCA2, NT5E, PLAC8, NIBAN1, EIF4B, QPCT, TM4SF18, RNFT1, ZNF529, TRIM4, ALG5, CYTL1, PHLDB2, CARD9, THAP12, MXD4, OR52D1, MATN2, SCAMP1, MRPL45, KCNS3, SPOCK1, PTGES, SLC38A1, IGFBP3, TRIM6, ABCC2, PDCD10, UBE2E1, MSLN, RAB9B, UQCRFS1, CAPN3, MRAS, TNFSF12, TMEM108, CYP27A1, FAR2, AP3M1, DUXA, EVI5L, CKB, KATNAL2, BGN, PAEP, HSD17B1, NRIP3, RPL17, DMBT1, FKBP11, ZNF385B, RFXAP, TSPAN10, EIF4E3, KLK6, SLCO3A1, ZNF302, PLOD2, DET1, ME1, COPG2, EFHD1, FLRT3, LRRK1, GFM2, KRT18, SCOC, SEZ6L2, GAA, RPL22, PTP4A1, VPS41, CDR2L, TEAD3, GPRC5C, ZFP36L1, ESPN, ZHX2, RNASE4, RENBP, FAM81A, PSMB8, RFTN2, SNPH, RPS27A, GCNT3, PGAP2, MERTK, TNFRSF19, ZNF91, FABP5, CYP4V2, SLC7A2, SLC47A1, COPZ2, TSTD1, GALNT18, ABCA8, RPLP0, CREB5, GSTT1, APOE, SYK, LTBP4, NUDT7, C6orf52, PAX7, BEX2, NUAK1, ALDH5A1, STAT5A, HSD17B14, CDC42EP1, PRDX2, ATRN, OLFML2B, CCDC25, TRIB3, CCNO, CRISPLD2, TFPI2, PDE4B, ADH5, TSKU, ELOVL5, CPEB1, HSPA5, PRRT3, KRT17, NR2F2, NPL, KBTBD7, FAF1, ZNF514, ZNF770, PLPPR2, DENND2D, SMIM1, SLC13A3, UBL3, HSPA2, HPGD, HTATIP2, LRRC26, SYNM, LYPLA1, XPOT, CXCL16, RAB31, GPR160, SCG5, PNPLA4, PPIA, DSE, MAPK4, BCAN, DNAJC15, UNC13D, PCDHB5, RINL, OLFM1, P3H4, RAB11FIP5, ANXA10, EPAS1, ASPA, BIRC7, CFAP61, NCOA7, ADPRHL1, HERPUD1, LUM, LIMS2, SLC16A9, TUBA4A, TGM2, TCEA1, FRG1, SERPINB1, RAP1GAP, DDIT3, ZFP69B, FAM174B, RPL10A, PKD1L2, HOXC13, RPS17, PRDM1, ZNF254, ZNF610, LRRC34, S100A4, C11orf96, PODXL, FOXN3, RPL7, CYP51A1, MAPT

Column: oncsis201688x27.xlsx-Table_S5__A375_T2002-Unnamed_3
Caption: Click here for additional data file
Genes (196): NUCKS1, POLE2, AUNIP, ALDH1A3, CPD, HMGB2, CENPE, SNX24, LIN54, PCGF6, CBS, KYAT3, PTPRF, CLCC1, ARG2, RFC4, KIF20B, HHEX, MSH6, SNAP23, MOSMO, IER3, NEDD9, RUMY4, ZYG11B, SNRPA, SNX7, KRT34, CCN2, POLD2, SP4, COP1, LCAT, FSD1, ZCWPW1, BTG3, RPL39L, HNRNPU, CEP295, DDB2, DZIP1, CENPA, TSPAN4, KIF2C, SPC24, DARS2, CYRIB, PRKAG2, TGM2, PTBP3, BRWD1, TM4SF1, CCHCR1, EEF1AKMT3, PPP2R3C, CHAF1B, FUOM, POC1B, ZMYND8, CALB2, MTR, SLX1B, SWAP70, ASNS, BAIAP2L2, TRIT1, SULT1A3, RBM12, ASPH, AFAP1, NUDCD2, IL11, RAB22A, ECI2, RGMB, DHPS, ASCC3, SMC2, BLTP3A, HMMR, HIRIP3, UAP1, SLX1A, SNX8, CTCFL, LTAP1, HNRNPDL, TUBB2B, ETNK1, CNOT8, TMEM71, REV1, ZBED8, RALGPS2, TACC1, DEPDC1B, MNS1, RSBN1, CNIH2, RCAN1, SNX16, ASPM, PRR11, AIDA, ZC3H11B, CRY1, GPSM2, MBNL2, MTRFR, CCNH, NEK2, FAM89A, SOCS2, SNX14, BNIP3, CTHRC1, ETS1, CCNB2, S100A11, CEP63, HMGN1, FAM216A, PCNA, CCDC77, ICE2, ECT2, MOSPD2, DDIT4, RHPN2, HACL1, CDC25C, CDKL3, PSRC1, DUT, NUSAP1, NMT2, PRMT2, UBE2C, DUS4L, JMJD1C, CDKN2D, MAPKAPK5, ADK, LANCL1, ATF4, CRYZ, ATG5, SLBP, ACAT1, DDX46, MTHFD2, CDCA7, MELTF, C1orf21, C18orf54, HERPUD2, UTP18, CHD6, SH3KBP1, PPT1, BOLA2, RAB20, AGAP3, CCDC34, TMEM47, NECTIN3, STK3, CORO2A, PTPN12, ANAPC13, STK39, LRRCC1, FGFR3, BACE2, FH, MMACHC, CKAP2L, FAM110A, CDK19, SDC1, HILPDA, STK32B, CTH, RAD51, ZNF519, RAB8B, FAM167A, NFE2L3, CNRIP1, FANCE, SYNC, CA5B, PTTG1, RCN3, MYBL1, PLAG1

Column: oncsis201688x28.xlsx-Table_S6_T2002_induced-Unnamed_5
Caption: Click here for additional data file
Genes (268): HPS5, CUBN, LPXN, CD70, FGFR3, OSBPL3, CCZ1B, TFAP2C, PSME3, EMILIN2, MESP1, PLCB1, LSM5, EIF3CL, VAMP7, CHLSN, CD55, IL1RAPL1, RHOU, MRM2, FGF13, GNG2, GAS7, TIAM2, MAP4K2, TOM1L2, NAV3, SEPTIN5, SLC6A9, MOSMO, MMACHC, SNRPB2, PLD6, SERTAD4, FAM43A, CORO2A, ID1, PRMT2, TMEM171, RAD21, NUDT1, RASSF4, CCT6A, HOXA2, POC1B, FZD9, SYCP2, RRM2B, OXCT2, ME2, KNSTRN, ECI2, SERINC3, SASH1, PUF60, YWHAZ, PPFIBP2, HNRNPUL2, TIMP3, GLIS3, GINS4, SYT11, ARHGEF19, AIMP2, UGP2, TSPAN13, CYB5R2, FOXD2, AEN, COX19, NSMCE2, HSD17B11, FAM91A1, GAL3ST4, PTAR1, MYRIP, NLGN1, TSNAX, COL11A2, PHF20L1, FLNC, CTHRC1, MAT2B, AFAP1, KIAA1549L, CDKN3, TAFA2, AFF4, FASTKD5, LYPLA1, SOX8, ZFAND2A, MED20, PMP22, GUF1, HNRNPA2B1, ZNF721, DIABLO, SOCS2, CDC42SE1, NME1, MRPS17, ZNF12, DPYSL4, NET1, RIMKLB, NGDN, TTC13, SIPA1L2, NECAP1, PAOX, SLC36A4, CEP44, TMX1, TIAM1, BST1, NUDT6, PRRX2, NCAPD2, EXT2, HOXB2, NLGN4X, HOXB8, ECHDC3, SEC22A, TBC1D31, CNOT7, MOSPD2, TUBB2A, TEDC2, TUBB2B, MRPL22, PPP2R5D, ZFP91, CHST12, SORD, GALM, MC1R, NFE2L3, ETFB, SLITRK5, PLEKHH2, DCPS, GABRG2, FRMD3, DNAJB11, LYPD1, NRP2, MED8, ST8SIA5, SDHC, RP9, ZNF296, NEUROG2, ADAM12, PTTG1, PRR11, BGN, CEMIP, ZNF689, CAPS, DLK2, UTP23, FMN2, FKBP4, MPP4, COLEC11, ABCB9, DEPDC7, FLRT3, SOX18, ZNF532, AZIN1, COL8A1, CDKN2C, HERC5, FANCB, B4GALNT1, COMMD5, ERLIN2, RCAN1, CNIH2, SNX5, DMRT2, PHF14, ATP5ME, NBR1, PMEPA1, MAF, MTURN, MRM3, HMG20B, CYSRT1, COXFA4, MMP16, REEP3, MNX1, PPT2, POU3F2, MAG, CDH11, AGPAT5, C8orf33, PMS2, MBTPS2, BLOC1S4, PLPP2, FRMD8, ADORA1, RFTN2, SMG8, PRB2, CDK6, PDE9A, CCDC106, GPM6A, SLC25A10, ACSL1, ITGB8, PRKDC, STK32B, ANGPT1, WDFY1, RHPN2, UBE2T, NEK2, ZNF586, RAB28, AMPH, ALKBH8, MICB, TMEM47, SLAIN1, PRB1, COPS8, XAGE1B, LANCL2, NRIP3, CENPU, HHEX, CCDC77, CSE1L, NOMO1, ITGA6, HAX1, LPCAT2, ARSK, MRS2, PDE1C, LPAR1, ALYREF, TCEAL2, KRT6B, GET4, CX3CL1, RAD51AP1, SDHAF2, ALDH1A3, ACSL3, FBXO28, RNFT2, SH3KBP1, DACT3, MRGPRX4, HDAC9, PNPO, ART3, CA8

Column: oncsis201688x24.xlsx-Eto-Par_down-SYMBOL
Caption: Click here for additional data file
Genes (476): FNBP1L, GMPR, ZC2HC1C, TTC39C, ABCD1, NRIP3, FAR2, PRDM1, RAB5C, OLFML2B, MAFF, EMC3, PHLDB2, MYOF, PTGES, ACP6, BTBD1, CDS1, CKB, KRCC1, CARD10, RPL15, WDR33, PLPPR2, ADCY1, NHERF1, LONRF3, MYLK, CRELD1, HERPUD1, AXL, OSBPL10, GSTT1, HSPA4L, RPL14, UTP3, CCNO, GLIPR1, AHCYL1, CPA4, L3HYPDH, PPIA, ADSS1, SOWAHC, EPHA2, XPOT, COL4A5, QPCT, RFTN1, GPRC5C, SPRY1, SNX13, ABLIM1, TRNT1, TUBE1, TMEM170B, DDAH1, ASRGL1, SFXN4, ITM2B, EPHA4, DNAJC15, TOP2A, KRT80, HSPA5, NLRX1, LTBP4, RPS17, MRPS33, GRN, ACTG2, ITGA1, IFI27, GBP1, CHIC2, ITGA3, COPG2, SEC13, PRRT3, COL1A1, PPCS, NCEH1, THBS1, MRPS9, CYP51A1, UBE2L6, TENT5B, PPARGC1A, CLASP2, VPS33B, C6orf52, TPT1, BCAR3, TTC27, MYO1B, BCL3, S100A4, CFAP61, SLC29A2, PM20D2, TRIM47, UNC93B1, PAEP, C1QTNF1, IL11, N4BP2L2, EAF1, ADM, ZNF525, SMAD3, EDN1, EIF1B, DCK, PNPLA4, HERC5, IFTAP, ARPC4, ANKRD1, MAGEE1, FAM133A, GNG11, MR1, RAF1, ALDH3B1, ITGB1, OGDH, MARK1, TSKU, PRXL2A, TFPI2, IRS1, FIP1L1, CDC42EP1, EYA4, F11R, HACL1, F2R, GDF15, C8orf48, DR1, SRGN, PPP1R3F, KIAA1217, MPLKIP, ATF4, LUM, GALNT18, WFDC1, ZNF621, ACSS1, EDEM1, CYP1B1, MSC, ABHD8, EIF4E3, GOSR2, COL5A1, CPED1, STX7, PDGFRL, ZXDA, GBE1, LARP6, PAWR, BEX2, CCZ1B, BGN, TMED5, RDH10, SLC44A3, SYNM, ZNF610, PTPN3, APOE, CBS, FMO4, ZSWIM4, RPUSD3, TNFSF12, TFPI, CCNG2, BIRC3, DDIT3, SLC6A15, SHROOM3, ZFP37, CRIM1, TRIM6, P3H2, MAPK4, DIPK1C, MRPS17, CXCL2, ARSG, SERPINB1, DPH5, ZNF277, CPVL, CCZ1, FAM167A, UBE2E2, RPA3, SUMF1, ARHGEF35, MSLN, DPH3, GCNT3, FABP5, SLC38A2, OSGIN1, TMEM42, NIBAN1, APOLD1, NOXA1, SGO1, TADA3, PSG4, HEBP2, HPGD, SLC2A1, VAV3, HOXB5, CAB39L, CLDN23, RNASEH2B, CXCL16, MYBL1, LHX4, MLH1, KLF15, FBXO4, MPC1, LRRCC1, HSD17B1, TSLIG2, CRTAP, DPYD, UBE2E1, BCL10, KRT17, HOXA4, ABCC3, DUSP1, STX11, STAP2, HOXA5, TMEM106B, INPP1, CRACD, SLC38A1, STXBP2, STAT5A, TUSC3, SKAP2, RGS2, ZNF529, FKBP11, TMEM205, ST8SIA4, CTH, MANF, KYAT3, ZNF485, TGM2, FLRT3, TMED4, PSRC1, RTCA, ABCC2, ZNF514, SYT13, POGLUT3, ABCA8, HTATIP2, KRT86, SOX6, KLF9, DENND2D, KCNS3, PCDHB2, RAC2, SCG5, TUBB4A, YBX3, PCK2, MPPED2, DMBT1, LRRC32, DHFR, ASNS, BUB1, FSCN1, ZNF839, SLC7A2, SLC38A10, PSPH, TM4SF18, GPD1L, EFNA1, ESPN, IL24, ZDHHC23, CAPZA1, BHLHE40, CHCHD4, MT1F, PDLIM3, RINL, MYD88, FCMR, CCDC106, ZDHHC1, C11orf96, SORT1, KDELR2, ZNF420, VPS41, CXCL1, GCLM, SCAMP1, MCOLN3, SLC39A8, AASS, GGACT, NUDT18, SORBS3, SELENOF, SMAGP, DCUN1D4, LIMCH1, IL6, KIF5B, ZFAND2A, TRIM5, EIF2AK1, NFIA, APH1B, PPIC, MERTK, TRIB3, PLOD2, VHL, LRRC26, SLC22A4, PDGFC, ZNF331, GARIN5A, GET4, GCA, IGF2BP3, COQ10A, VOPP1, LSM3, C12orf57, ZNF260, UGT2B7, BDH1, PRMT6, TUBA4A, FAM50B, SYK, SH3GLB1, FTH1, UNC13D, GSTM1, CYB561A3, NTM, ZNF585A, MRPL45, PLAC8, CXADR, CYP2J2, ALDH6A1, ARL8B, E2F5, RAB9B, ECI2, SLC47A1, SPTLC3, METTL6, OXNAD1, ZNF91, RUFY3, FOXN3, ITPR1, RFTN2, KRT18, PDGFA, SMIM13, ZNF268, RNLS, NIPAL3, CARD9, COBL, TMEM119, ICA1, PGCKA1, THAP10, IER3, MFSD12, AMH, YES1, CNOT7, LRRC34, RTL6, ATF3, PLA2G6, TP53TG3D, CLIP4, VWA8, JAZF1, PLAAT1, SMIM14, RAC1, ALG5, SP4, MLKL, RSPO3, PSMB8, MTARC2, CNFN, EXOC1, UBAP1L, ZNF385B, TNFAIP3, ATP5PB, TTLL7, MTUS1, TAMM41, CTBS, NKD2, UPP1, ZNHIT6, HOXA10, AIG1, IL11RA, ARL4A, DSE, GPR160, RAB5A, TLCD4, GSTM4, CRISPLD2, BDNF, TMEM167B, ATOH8, ZNF254, TMSB15B, VGLL3, OR52D1, HSPA2, RPS6KA2, CD24, C1GALT1, KATNAL2, DNER, PARP12, NRP1, C5, EMILIN2, CYTL1, NT5E, KYNU, SERTAD4, RAP1GAP2, RPL32, UFM1, DUXA, GOLGA4, CXCL8, SLC25A24, DNAJC12, CCN1, PDLIM1, SEZ6L2, STT3B

Column: oncsis201688x21.xlsx-Eto-Par_up-SYMBOL
Caption: Click here for additional data file
Genes (340): HCFC1R1, DMAC1, ERC1, GPRASP3, MTMR3, MBOAT2, SPARC, NRM, METTL9, GOLT1B, PTGR2, GNPAT, GRHPR, ZNF704, ETFRF1, GNB1L, MOK, CNDP1, TRMT2A, URB2, C22orf39, RGPD1, ERBB3, TPST2, JMJD8, SELENOM, DUSP4, CEP104, SMARCB1, PDZD4, ID2, DGCR6L, G2E3, WDR72, ITFG2, FGF13, NCALD, CCDC91, PLXDC2, SPRTN, ETNK1, DLX1, TEAD2, GNG2, RESF1, MGST2, MT1A, FGFR3, FBLN5, INKA1, KRAS, WRAP53, EGLN1, SEMA3B, MELK, ZDHHC8, GABRG3, NDE1, RAB36, CSPG4, ZMAT5, DCTN3, SERPINH1, NFIB, PI4KA, THOC6, SLC35F1, MRAP2, ZNFX1, ACER3, PRSS23, P2RX7, VCP, CAPN5, C1orf198, MAOB, KIAA1549L, TNK2, KIF24, TDRD3, RTL10, CMTM8, CAMKK1, MZF1, SYAP1, CLCN6, PRXL2B, AUNIP, KLF11, CAMK2N1, DIDO1, IPO8, KLHL42, COMT, ZNF30, HAUS2, PDK3, SYBU, EWSR1, SOX8, CBX1, CABIN1, CCNF, PES1, FOSB, ITGA4, NAV1, PAQR4, RTN4R, SEMA6A, C2CD5, USP18, AK5, INTS13, PDLIM4, ARV1, MT2A, SLC27A3, SRRD, BCAS3, CHFR, RAB7B, ZNF280B, DGCR2, ID1, EXTL1, STK38L, DDT, TBX19, CALHM2, RNF125, UCN2, MGST1, ZNF365, MAGEA6, FBXO44, AFAP1L1, HPS4, ADAM23, HDHD5, YJU2, ITGAX, IFI27L1, PRDM7, BIN3, ITM2A, SF3A1, VANGL2, CDC45, LCE2A, TOX2, CITED1, ABLIM3, TPSAB1, OSBP2, ARMCX1, FABP7, ITPR2, NME4, CRKL, HIC2, ERGIC2, KANK1, AP1B1, ST8SIA1, PPP2R2B, SHC4, EGFL8, SPECC1L, SYT11, MAPK1, PUSL1, TPSB2, DPP7, AR, PPFIBP1, FAM89A, TBCE, FZD4, SLC39A11, LYST, ACOT7, CLIP2, TBXAS1, IRX2, PHLPP1, ACAT2, HAGHL, KRABD3, P2RX6, CAPRIN2, CTSK, TMOD2, MTFP1, NOL6, CMAS, ESS2, ANKS1B, ARHGAP19, LIME1, FAAP20, CXXC5, MED15, RGS17, TOP3B, TPM2, PLEKHA5, CSAG1, ARHGDIA, UQCR10, THAP7, QPRT, PKNOX2, PCBP4, ZNF789, PPM1F, GGPS1, HSPA12A, LYPD1, GSTT2B, ZBTB40, HNRNPU, BICD1, FANCG, H2BC12, IL4R, CD1A, COA6, CHST3, USP48, TEDC2, CMKLR2, TM7SF3, PLAT, PCOLCE, RHBDF1, CTPS2, COL9A3, KLHL22, PTGFRN, TXNIP, MTOR, TOMM20, SEPTIN3, WNK1, RERE, FHDC1, PRAME, GAS7, CPEB2, MAPK8IP3, EFEMP1, CSAG3, SPACA3, HSD11B1L, ARHGAP24, MRPS35, DENND5B, RNF144A, PAFAH1B3, SMAD6, OTOF, HRK, NFX1, SINHCAF, SHTN1, AMPH, ZNF256, TFIP11, GPSM3, TXNRD2, BHLHE41, ATP6V1E1, PGBD5, HMGCS1, CTDNEP1, PCDH7, B3GAT1, BCAS4, EFR3B, ATP9A, KCNAB1, STMN3, NME3, LZTR1, ALDH3B2, FXYD5, GUCD1, NPAS1, BTBD6, YDJC, PLTP, ADGRA2, TUBB2A, TIMP3, RUSC2, UFD1, TMEM145, TMEM18, FYN, CLDND2, UBE2L3, PRUNE2, NLGN4Y, DNAAF3, TRIB2, RANBP1, KIAA0930, SDIM1, BID, SNRPD3, KIF1B, IRF2BP2, AMN1, ABCB10, UTY, TMEM169, MAGEA12, DYRK2, DDX11, GABBR2, ASIC1, ASPNAT, CROCC, PITPNB, CHEK2, ENTREP1, CAPS, ARMCX5, AEBP2, CTSH, TNFAIP6, DOCK10, MCRIP1, RNF185, EGR3, NUP133, RECQL, CCDC81, RCC2

Column: oncsis201688x23.xlsx-Fote-Par_down-SYMBOL
Caption: Click here for additional data file
Genes (121): HOXB5, IFI27, TSKU, ZNF770, PRDM1, VGLL3, SLC44A3, COL5A2, LRRC26, RFTN2, MT1F, ADH5, TUBE1, SYT13, KRT18, OR52D1, PCOLCE2, CKB, RNASE4, MSLN, OSGIN1, PPARGC1A, NOXA1, KRT17, CHN2, NUDT7, DENND2D, LYN, TFF3, PSG4, APOE, GPRC5C, HSD17B1, PGCKA1, MAPK4, TSTD1, CTH, GMPR, CDS1, SCG5, LMTK3, TFPI2, NIBAN1, HSPA5, BEND5, HES4, ABCC3, GALNT18, DDIT3, TRIB3, CCDC106, C6orf52, CPVL, IGFBP3, MANF, ZNF254, PLOD2, RAB9B, ENTHD1, ST8SIA4, ANXA10, FCMR, DNER, DNAJC15, TRIM5, STX11, CFAP61, EMILIN2, FAM133A, EIF4E3, VAV3, HERPUD1, TMEM108, DIPK1C, ASNS, WFDC1, ABCC2, CDC42EP1, SLC29A2, TP53TG3D, DSE, CARD9, PFKFB2, LTBP4, KCNS3, CD24, PAEP, TRPM2, PDLIM3, COPG2, SNX7, ZNF385B, RPL3, PARP12, CYTL1, INPP1, CYP4V2, TMEM45A, MLKL, PCDHB5, CARD10, ABCA8, PTGES, DMBT1, ESPN, PLAC8, MRPL45, CAB39L, TTC39C, TMEM119, SLC13A3, PAX7, SLC47A1, PLAAT1, MERTK, SOX6, DNAJC12, BCAN, TNFAIP3, TRIM4, NKD2

Column: oncsis201688x19.xlsx-Vind-Par_up-SYMBOL
Caption: Click here for additional data file
Genes (309): G2E3, MMP8, MAPK12, MYO1D, RNF182, PCSK7, C12orf75, FAM241A, DYNC2H1, FHDC1, DCTN3, KRT81, TXNIP, LAT, PIEZO1, ZBTB40, ALG9, VCP, H2AC20, MORN4, EXTL1, PRKCZ, TIMP3, IFNGR2, ATL3, NNMT, NFX1, COL9A3, SLC16A6, AP1B1, LPXN, CALD1, DUSP4, GLB1L2, IFIT1, CCL20, RGS17, KANK1, AURKB, NECTIN1, PACSIN3, PFKFB4, TMEM74B, ITPR2, UBASH3B, ATOX1, UTY, SINHCAF, PITPNC1, DBNDD1, GRAMD2B, DEPDC7, BST2, PBX4, FAM133A, C2CD5, LPCAT2, ATP6V1E1, ARHGEF39, TNFRSF1A, CENATAC, LAMA5, TM7SF3, TNK2, RPS19BP1, TLN1, SLC35F1, GOLT1B, RNF125, PLPP4, CSPG4, THAP7, TOX2, FAT1, TRPV4, GSTT2B, TESK1, ZC3H12C, CBL, FABP7, IFI6, MELK, MT1A, EFEMP1, BIRC3, DOCK10, AR, CSE1L, TRMU, TMEM255B, MVP, PLEKHS1, RESF1, NRM, TNC, PDLIM4, WDR27, MRE11, CTPS2, HYI, DYNC1H1, KIAA1671, ST3GAL4, SQOR, OAS2, MAGEA6, SLC16A3, LTBR, AEBP2, TMEM63A, TYRO3, EFNB2, ZNF682, DENND2B, PPFIBP1, AHNAK2, UBE2L3, TXNRD2, BICD1, THOC6, DIDO1, FOXRED1, BID, CMKLR2, NELFCD, PKNOX2, TFAP2C, NRP2, ZFHX3, ERGIC2, ZDHHC16, HIC2, DEF8, SHISAL1, CMAS, EWSR1, PIK3CD, BCAS3, NOL6, TIGD7, ANKFY1, SNX8, SEPTIN4, RUSC2, PGM5, SMARCB1, FANCG, ST8SIA1, NDST1, SDIM1, KRAS, VAMP1, NCAPD3, TPM2, B3GAT1, FHOD1, H2AJ, GPSM3, NIBAN2, ZNF704, ENPP4, ZMYND8, MTAP, SH3BGRL3, SMTN, PPM1F, HEMK2, TYMP, SPECC1, FOSB, BRSK1, ZNF256, CAMK1, CPNE1, ZNF652, ZNF365, SFI1, SH3BP1, NGFR, ZNF789, ERBB3, OAF, CMTM8, CAPRIN2, AMPH, AMN1, FOSL1, ADAM19, H2AX, DDT, PHLDB1, DGCR2, GUCD1, HNRNPU, ADORA2B, FAM89A, INKA2, SH2D5, MAGEA12, DDX11, TENM1, ABCB1, KLHL42, GMIP, COMT, ARMCX5, CSAG1, URB2, HNMT, MOV10, HMOX1, CHST6, CSAG3, ATM, PTK6, ROBO3, AHCTF1, YDJC, DENND5B, ARFGAP1, HAUS2, INTS13, ADGRG6, STMN3, OGFR, SLC4A3, TMEM238, NLGN4Y, LYPD1, NUDT1, GAPDH, KIF24, SLC37A4, DENND4C, LCE2A, CIMIP2C, FZD4, SLC35F2, ETNK1, ZGPAT, VPS33A, MGST1, SLC37A2, PLEKHA5, GRHPR, DHRS2, ATP2B4, CYGB, ZNF280B, ADGRG2, TNFRSF12A, VWA5A, PLXDC2, TAF4, PCNT, GHR, CELSR3, NCAPD2, UPF2, MMP2, RBM47, EEF1A2, HEATR1, NPPC, ANKRD1, TAFA3, MTFP1, HMGA2, SAMD4A, FXYD5, SLAMF9, HELZ2, MAD1L1, MRAP2, ENPP5, CAVIN3, MYL9, MAGEA10, BCAS4, PKIA, RNF128, BTBD6, VPS26B, OAS3, ISG15, NAV1, GPR65, ZNF544, MED15, RBM38, UCN2, ZNFX1, STK38L, IFIT3, ARHGDIA, CHFR, SOX8, DPAGT1, EGLN1, MAGEA3, S100A16, TMEM163, WDR72, NOP2, XRCC6, CARHSP1, PRAME, PPP1R18, SLC39A4

Column: oncsis201688x30.xlsx-Table_S8_Consensus-Unnamed_1
Caption: Click here for additional data file
Genes (455): ZBED8, FRMD3, HNRNPDL, ZNF12, NME1, CDKN3, ETNK1, SOCS2, C18orf54, STK32B, PPT2, RAD51AP1, CTCFL, ARSK, NECTIN3, SNX5, ME2, TAFA2, CA8, PMAIP1, ASPH, IER3, OXCT2, CA5B, MSH6, PLCB1, SYNC, GUF1, PSME3, MRPS17, ECHDC3, SLC25A10, SERINC3, ZC3H11B, DHPS, ARHGEF19, MNS1, PLD6, SDHC, MPP4, UTP23, ADORA1, TIAM2, NOMO1, PPP2R5D, LPAR1, CYB5R2, GALM, HILPDA, CNIH2, BACE2, TOM1L2, ZCWPW1, RIMKLB, MRGPRX4, HOXA2, ASCC3, FANCE, ECT2, SNX24, RHPN2, TMEM171, MTURN, ATF4, MOSPD2, ETS1, HSD17B11, PSRC1, DACT3, PMP22, DDIT4, RAB8B, STK3, COPS8, CYRIB, RAD21, TP53I13, PLEKHH2, TGM2, MTRFR, MAG, HIRIP3, POC1B, PHF14, FRMD8, SYCP2, FANCG, CCZ1B, MMP16, SLBP, NEK2, ZFP91, NRP2, FAM110A, PLPP2, FASTKD5, RHOU, CDCA7, RFC4, MTR, BGN, LYPLA1, ZNF721, CPD, COLEC11, BUB1, CEP295, POLD2, MELTF, ID1, ZYG11B, TFAP2C, FANCI, PHF20L1, STK39, PMEPA1, LRRCC1, GPM6A, FANCB, FAM216A, ACSL1, XAGE1B, PRR11, ALYREF, PDE1C, ABCB9, ZNF532, TIMP3, UTP18, PTPRF, GADD45A, UBE2C, GNG2, CDC25C, TACC1, COP1, SORD, COL8A1, AGAP3, SH3KBP1, PTPN12, MICB, C8orf33, HNRNPU, CCNB2, NAV3, RGMB, FAM167A, TMX1, TSNAX, GLIS3, DDX46, CCDC77, SULT1A3, FLNC, CTHRC1, SLAIN1, EIF3CL, CD70, MMACHC, JMJD1C, ADK, C1orf21, ZFAND2A, WDFY1, DIABLO, CX3CL1, DUT, TTC13, NEUROG2, RAB20, RCN3, BLOC1S4, UAP1, RASSF4, IL11, TIAM1, NLGN1, PRMT2, NCAPD2, ARG2, RAB28, TMEM71, RAB22A, GINS4, FOXD2, PMS2, HNRNPA2B1, SNX7, FUOM, ACSL3, GPSM2, LYPD1, AMPH, ANAPC13, TMEM47, DCPS, FH, AFF4, NUDT1, ATP5ME, COX19, CD55, RAD51, FSD1, NUSAP1, CALB2, CCDC106, FLRT3, TM4SF1, POLE2, LTAP1, SNRPA, PNPO, TSPAN13, EXT2, ETFB, CDK6, S100A11, COMMD5, ADAM12, CBS, BST1, CKAP2L, RALGPS2, RNFT2, SEC22A, POU3F2, HMG20B, KIF20B, CORO2A, HHEX, TCEAL2, CDKN2D, CTH, NUCKS1, NMT2, COXFA4, CENPA, SEPTIN5, TUBB2B, CUBN, CCT6A, PPP2R3C, REV1, SPC24, MRS2, NECAP1, CCN2, TRIT1, FAM91A1, CDKN2C, ALDH1A3, RP9, CRYZ, SWAP70, MTHFD2, CCNH, MBTPS2, LANCL2, NSMCE2, BAIAP2L2, GAL3ST4, ART3, SNX16, ALKBH8, SERTAD4, DEPDC7, TEDC2, GABRG2, GAS7, PRKDC, CLCC1, BLTP3A, CDKL3, GET4, AIDA, BTG3, CCND1, PRRX2, HAX1, ACAT1, CDC42SE1, KRT34, FZD9, LIN54, RBM12, ASNS, SNAP23, B4GALNT1, ECI2, CSE1L, DPYSL4, RFTN2, ZMYND8, NUDT6, SNX14, MYC, DDB1, RHOJ, SLX1A, LANCL1, SIPA1L2, DDB2, SASH1, CCHCR1, CHAF1B, PDE9A, HERC5, OSBPL3, BRWD1, SYT11, CENPU, NRIP3, EMILIN2, PPFIBP2, MNX1, CDK19, CHD6, DUS4L, MOSMO, FMN2, ST8SIA5, MED20, REEP3, CNRIP1, CAPS, NGDN, FGF13, RPL39L, MC1R, ZNF586, SLC36A4, LPCAT2, PPT1, BNIP3, SMG8, PUF60, PAOX, EEF1AKMT3, VAMP7, CCDC34, CEP63, GADD45B, CDKN1B, SOX18, MRM2, TSPAN4, HNRNPUL2, COL11A2, ERLIN2, ZNF519, MYBL1, FGFR3, DNAJB11, PLAG1, TBC1D31, HMGB2, AGPAT5, BOLA2, CDH11, AFAP1, HPS5, AUNIP, HOXB2, PTTG1, MAT2B, MAF, MED8, LCAT, SP4, PTAR1, GTSE1, MAD2L1, KYAT3, CRY1, TUBB2A, RCAN1, PRB2, KRT6B, HOXB8, MBNL2, MYRIP, IL1RAPL1, NUDCD2, SOX8, MRM3, DLK2, DZIP1, KNSTRN, FAM43A, CEP44, SLC6A9, NBR1, CEMIP, MRPL22, NEDD9, CNOT8, MESP1, PRKAG2, MAP4K2, YWHAZ, NFE2L3, CYSRT1, HACL1, KIF2C, LSM5, CHST12, PTBP3, KIAA1549L, UBE2T, FKBP4, LPXN, SNRPB2, AZIN1, HMGN1, SMC2, ATG5, ZNF296, ASPM, RUMY4, NET1, PRB1, ITGA6, FAM89A, MAPKAPK5, HMMR, DMRT2, AIMP2, SLITRK5, RRM2B, SNX8, SIAH1, SLX1B, BIRC5, UGP2, SDC1, FBXO28, ANGPT1, AEN, ICE2, ITGB8, DEPDC1B, RSBN1, PCNA, NLGN4X, PCGF6, DARS2, SDHAF2, HERPUD2, CNOT7, CHLSN, ZNF689, HDAC9, CENPE

Column: oncsis201688x31.xlsx-Table_S9_CD271-targets_in_METs-CD271-targets_enriched_in_melanoma_METs
Caption: Click here for additional data file
Genes (107): NEK2, MNX1, CSE1L, MOSPD2, SNX5, MRM2, PTTG1, PRKDC, AZIN1, VAMP7, ADAM12, HAX1, AFF4, MED20, CDKN3, NBR1, ART3, HOXB2, TSNAX, ZNF12, DIABLO, LPAR1, NME1, GABRG2, LYPD1, ITGB8, TSPAN13, ACSL3, HPS5, MRS2, RAD21, NRP2, ERLIN2, PRMT2, HHEX, SDHC, ID1, LYPLA1, TTC13, RAB28, FRMD8, DCPS, NRIP3, FKBP4, CUBN, CYB5R2, C8orf33, SNRPB2, NECAP1, TFAP2C, LSM5, MRPL22, MBTPS2, CDKN2C, AGPAT5, SOCS2, HSD17B11, CCT6A, CNOT7, MMADHC, SERINC3, TIAM1, PRB1, PHF20L1, CD55, GUF1, TMX1, CX3CL1, HNRNPUL2, NET1, NCAPD2, MAT2B, COPS8, MMP16, GAS7, SLC6A9, NEUROD2, GINS4, DLK2, ABCB9, PNPO, FLRT3, RCAN1, TIAM2, RAD51AP1, PRRX2, PMP22, TUBB2A, B3GALNT1, AIMP2, COXFA4, HMG20B, PPP2R5D, CA8, ME2, BORCS6, TIMP3, PSME3, MC1R, SOX18, UGP2, PRR11, HNRNPA2B1, PMEPA1, FBXO28, PLCB1, YWHAZ

Column: oncsis201688x20.xlsx-Fote-Par_up-SYMBOL
Caption: Click here for additional data file
Genes (177): HMOX1, FOSB, CSAG3, FOS, ARHGAP19, MGLL, DENND5B, PLTP, PMP2, LYPD6B, PNMA8A, HDHD5, PKNOX2, HNRNPA2B1, SLC39A12, UTY, EFNB2, CMAS, SHC4, PLPP4, RBM47, MMP2, CAPRIN2, IRF2BP2, BID, SYNGR1, JPH1, MMACHC, FANCG, CAMK1, MORN4, KCNAB1, TNFAIP6, NGFR, KANK1, PLAT, PKIA, C1orf198, KIT, DMTN, PPFIBP1, ARHGAP30, PCOLCE, TNC, MAD1L1, SEMA6A, MAGEA6, CAPN5, FHIP2A, CAPS, ZNF280B, EPHA3, ARMCX5, TRPV4, SOX18, PLEKHA5, URB2, EXTL1, KRAS, TSPAN13, CTSH, ADAM19, TFAP2C, S100A16, PCDH7, PITPNB, GRAMD2B, ANKRD1, MLLT11, AMPH, HNRNPU, GPSM3, ENO2, CD79B, CSAG1, TIMP3, BTBD6, RESF1, PLSCR4, FAT1, AURKB, CACNA2D4, DDX11, SINHCAF, NIBAN2, SOX8, TPSAB1, CBX1, CNTN1, MT2A, ARMCX2, UCN2, SH2B3, FRMD6, STMN3, SLC27A3, KDM5D, GSN, NCAM2, GPR65, ATP6V1E1, ID2, TMEM171, COL4A3, PDLIM4, ABCD1, SNX10, ITGA4, DDT, AEBP2, RGS17, ACTRT3, DGCR2, FOSL1, RHBDF1, MAGEA12, YDJC, TPM2, PCNX2, PRAME, UBTD1, ITM2A, ANKS1B, ZNF365, LRRC32, EGR3, MELK, DEPDC7, INTS13, RHBDD3, MAGEA3, SLC35F1, TOX2, LPXN, TXNIP, TM7SF3, ARHGDIA, MAGEA10, NAV1, PPM1F, GNG2, FGF13, HRK, HYAL1, RPRM, WDR72, SNX8, CSPG4, BICD1, FAM89A, MGMT, COMT, SMTN, PLXDC2, COL9A3, UQCR10, GSTT2B, RNF125, SPECC1, ID1, DEF8, WDR81, PCBP4, MYL9, ASPNAT, NLGN4Y, EIF1AY, SEMA3B, ST8SIA1, PLEKHS1, FHDC1, LPCAT2, B3GAT1, CD109, TPSB2, AHCTF1, OSBP2

Column: oncsis201688x32.xlsx-Table_S1-Unnamed_0
Caption: Click here for additional data file
Genes (23): NEK2, XPC, MDM2, DDB2, RAD21, XIAP, BAX, RAD51AP1, RAD51, FGF13, NUDT1, XRCC3, XRCC2, ATM, NGF, PRKDC, MSH6, TOP2A, ATR, PMAIP1, HMMR, BDNF, FAS
